Paper: PMC9332914
Source: Rummagene, which extracts columns of genes from supplementary tables. Genes are given as human symbols even where the study used another organism, and not in the table's order.

Column: Table3.DOCX-0-gene_id
Caption: Click here for additional data file
Genes (281): RBM7 AP5Z1 CSRNP1 SARNP RBKS ARL1 SEC62 KLF6 NUB1 TCEAL9 HERPUD1 ERBIN ID2 SLC33A2 ACTR1B UBE2K HMGN5 PPIL4 SLC52A2 FRG1 UTP3 ZBTB14 ATF3 DDX50 IER2 METRN CCDC82 NSRP1 ISYNA1 LMNA GDF15 CUL2 TPST2 PIM3 PPP1R12A DNTTIP2 FZR1 ATP5F1E PIK3R3 HAT1 NDUFS8 EGR1 SSBP1 POLR2K GRINA GCGR COQ4 EMC10 SET HTATSF1 PSME3IP1 CEBPZ GADD45B ENKD1 ZC3H7A UTP14A COX5B MIER1 RPS24 MORF4L1 PSMC6 LTV1 SLC27A1 DNAJC15 HNRNPD AP3S1 FOSL2 ESF1 PTP4A1 NAA38 MDH2 ZNF260 SMARCE1 TSC22D3 CCPG1 C2orf68 ARLN CALD1 PDCD10 MAFK PAIP1 OPLAH FASTK DNAJC21 RGS2 PHF14 ELOB RPL12 UPF3B LUC7L3 ZNF14 FYN JAGN1 EIF3A SLC39A13 UBLCP1 SPPL2B SPNS1 PPP1R3C SERINC2 MT-ND6 SF3B6 SHTN1 POLR2L RASD1 RSRC2 EEF1D INTS1 EDC4 RPS29 RBM34 C11orf98 TSPAN14 TMEM256 COL6A1 LLPH ERLEC1 ERRFI1 PSMA4 SRP72 MST1 NDUFAF8 SEC14L1 SMC6 TMEM8B ATP6AP1 PIGO ENTREP3 ANP32B EIF5B SSB KLHL21 NME3 SPSB3 CWC22 DDIT4 PSIP1 CDC26 PIP4K2A JUNB TMEM126B BTG2 SNX6 RPS28 RSL1D1 DYNC2I2 HSPBP1 TMEM161A IWS1 CCN1 CDIPT POLR3GL MZT2B RHPN1 JUND XRCC4 TMEM129 TOPORS ANKRD12 AP5B1 DOHH TMEM258 TRIM28 CWF19L2 IFT25 NSA2 PDK4 PPP1R12C RPF1 PNRC2 SENP2 MFAP1 NR0B2 RHOB CISH WBP4 PPIG COMMD6 WDR13 PSMC3 SQSTM1 BCLAF1 SUMO2 LMF2 PPID MRPS24 AIMP1 TCEAL8 ULK1 TOMM7 KTN1 PBDC1 ACTR10 SNX14 LRRC75A DPM1 FCF1 SLC66A2 UTP11 BRAT1 PTMA IRS2 NARS1 HDAC5 TRMT10C THOC2 MAP1LC3A LACTB CEP63 DCPS EFNA1 RPLP1 ESRRA PFDN4 NDUFAF3 NUDT22 NR4A2 DGAT1 BCAM SRI TXNDC9 FOSB KRCC1 LRP10 LARP7 SAP18 NDUFB11 CALM2 RAB43 NIFK THAP12 CHCHD2 ZC3H13 PRPF18 FOXK1 JUN HES1 RAB10 ZDHHC24 RPL6 TMEM219 FOS TMEM259 FKBP3 PER1 CHPF NR4A1 NUCB1 SREBF2 RPS23 DVL1 TTC4 TCEAL4 LEO1 RPL26 HPF1 ABTB1 UBE2V2 ATP6V0B ZFP36 CEBPD MRFAP1L1 RPL36 NFYB FBRSL1 EIF4E CIRSR KIFC2 TOP2B MPHOSPH10 RNF13 KNOP1 SLC75A1 EIF2S2 PSMC1 GALNT1 RBM8A POLRMT EPOR PROS1 PHAX

Column: Table2.DOCX-0-gene_name
Caption: Click here for additional data file
Genes (285): COPE MRPL4 ANKRD12 NR0B2 HPN LACTB DNAJC10 VAMP2 TMEM161A ZRANB2 CCND2 RPL36 TMEM219 NDUFB4 ABHD14B GCGR NFYB PSIP1 BTG2 CPA3 CSRNP1 SAP18 ARLN IFNAR2 TOMM7 RPLP1 MRPS6 PDCD10 MIER1 RBM8A RFNG POLR3GL LSM4 WDTC1 DVL1 RPS28 ALDOA MFAP1 FCF1 LZTS3 KTN1 UBLCP1 MRFAP1L1 SNX27 EIF3D PLA2G15 DNASE1 HDGFL3 GALT PIM3 ATP5F1E FOS KLHL21 UBE2Q2 ZFP36 UTP14A CCN1 UBB SLC23A3 PTMA CALD1 ZC3H13 TRPA1 GPS1 UQCR11 UBE2K ENAH ERLEC1 DNAJC15 GRINA DEK MST1 MNS1 RBKS EIF1 ANTXR1 ATP5MC2 OPLAH TPST2 NAP1L1 NAGLU PIP4K2A MORF4L1 NDUFC1 EGR1 UACA SARNP ATF3 RPS24 ERRFI1 D2HGDH C2orf68 PHF14 MARCKS IWS1 DCDC2 SLC25A6 GALK1 STMN1 ISOC2 PLA2G4A KNOP1 IFT25 DIAPH1 TMEM179B SMC3 NR4A2 ITGB1 G6PC1 CCL11 ZNF14 GALNT1 MRPL55 SMARCA5 PFDN4 NDUFB11 IP6K3 ID2 THEM6 SMC6 UQCC3 RPS29 SLC60A1 HAAO GPX8 CHCHD2 PLEKHA4 CIRSR PPIL4 PPP1R12A LACC1 PPP1R3C RFX5 COX7A2 ZEB1 MRPS24 COL10A1 MMP24OS MRPS12 RSRC2 TOP2B GALNT5 CALU SNX6 RAB23 NUB1 RBM25 CTSO BLCAP PSMA4 RETREG2 EMC10 SLFN5 TCEAL9 GUCD1 PROS1 LUC7L3 STARD8 PMM1 TCEAL4 PBDC1 FGF7 DYNC2I2 GGACT CCDC82 COMMD6 FUZ SLC33A2 HERPUD1 CCDC112 THAP12 IQGAP1 ESF1 ELOB AP3S1 ATP6V0B TMEM82 RESF1 CASP8 FSTL1 ZKSCAN4 NDUFS7 NDUFB6 HNRNPD NASP CISH GDF15 CISD3 NAA38 NIFK COQ4 ANP32B RORC WDR13 EIF5B MS4A2 COX5B BCLAF1 TRIM28 RPL26 JAGN1 LEO1 TMEM258 MCRIP2 TRUB2 PRKACB PRPF38B SET STK16 LRRC75A CYFIP2 KRCC1 CADM3 SHTN1 METRN ESRRA TMEM256 UBALD1 SSBP1 EEF1D IK FAIM SMIM10 ATP5MC3 PSME3IP1 HTATSF1 NUDT22 NUCB1 AP3D1 DOHH LARP7 LTV1 TMEM129 NDUFS8 ZCCHC24 NDUFAF3 SESN3 FOSB PTGER3 SSRP1 COX7C RPL12 FASTK NR4A1 USP1 ALKBH7 CDC26 RBM7 NMI TECR UPF3B MICOS13 PHAX PPIG RNF123 LIMA1 SLC66A2 EIF3A BRAT1 VEZT AP5B1 ACTR1B ANTXR2 NARS1 TXNDC9 DDX50 NME3 CALM2 MMP14 ZNF146 CDIPT ZNF260 MRPL53 POLR2L WBP2 CDH11 SRI SSB HSPBP1 MDH2 DENND1C SMARCE1 ATP6AP1 PIK3R3 CCPG1
